Paper: PMC9878626
Source: Rummagene, which extracts columns of genes from supplementary tables. Genes are given as human symbols even where the study used another organism, and not in the table's order.

Column: ao2c03180.nxml--Smix
Caption: Different Smix ratios were taken, as shown in **Table 3**  Visual Observation for Nanoemulsion Formulation1:1F2F31:22:1F6F7F8F9
Genes (6): ATP5PF F2 F3 F7 F8 F9
